Gene lists read by software from the paper's tables and supplementary files (Rummagene). Names were converted to human gene symbols, whatever the organism studied; row order is not kept.

Genes (103): ACO2 ACTL6A ACTR1A ACVR1 ADPRS AIFM2 ANGEL2 ARIH1 ATIC BLTP1 BMPR1A BPTF CAD CAND1 CARM1 CASZ1 CCDC47 CCDC6 CHD8 CHEK2 CNOT11 COA7 CPSF4 CTPS1 DHX35 DPAGT1 DRG2 E2F7 EMC3 FBXO42 FUBP3 GART GFM2 GFPT1 GTPBP6 HAUS3 HBS1L HMBS KAT7 KCTD5 KLHL15 KMT2E LARP1 LARP4B LIPT2 MACROH2A1 MED16 MGAT1 MRPL15 MRTO4 MSL2 MYC NBEAL2 NCOA2 NOP58 NUP43 NUP85 OXCT1 PARG PARP1 PARP2 PDCD11 PGP PHIP PPAT PPFIA1 PPP2R2A PRKDC PTDSS1 RALGAPB RB1 RPTOR RRM2 RUMY3 SCN7A SEC23IP SIRAL1 SLC38A2 SLC7A1 SNAP23 SOD2 SOX4 SREBF1 TASP1 TFB1M TMEM208 TP53 TP53BP1 TPX2 TRMT11 TRMT6 TYMS UBE2S USP16 USP28 USP3 USP48 WDR5 YARS2 YLPM1 YTHDF2 YY1 ZNF706
Column: 41467_2023_35880_MOESM7_ESM.xlsx-Common_Positive_genes-Unnamed_1
Caption: the loss of which renders cells resistant to olaparib in LNCaP, C4-2B, 22Rv1, and DU14**5**  Supplementary Data 5

Genes (67): CDK10 CDK12 CFAP44 CHD1L CIP2A COP1 CS CSNK2B CTNNB1 DDX11 DET1 DTX2 EME1 ESCO2 FANCE FANCF FANCG FANCI FANCL FANCM HELLS HNRNPA2B1 INTS1 ITPA KYNU LIG1 MCM4 MCM6 MEMO1 MMS22L MUS81 NAA25 NAMPT NDUFAF4 NPEPPS NRF1 POLB PPM1G PRPF3 PSMC3IP RAD21 RAD51B RAD54L RFC1 RNASEH2A RNASEH2B ROCK1 RWDD3 SETD5 SLF1 SLX4 SMARCAL1 SMC3 SRRM1 SRRT STAG2 STUB1 SWSAP1 TONSL TSR3 UBE2K WDR76 XRCC1 YPEL5 ZMYM4 ZNF343 ZSWIM7
Column: 41467_2023_35880_MOESM11_ESM.xlsx-Figure_2a-Unnamed_1; 41467_2023_35880_MOESM11_ESM.xlsx-Figure_2a-Unnamed_4; 41467_2023_35880_MOESM5_ESM.xlsx-Common_Negative_genes-Unnamed_1
Caption: calculated using the MAGeCKFlute pipeline by comparing olaparib to DMSO treatment17,18. We identified 216, 24**3**  Supplementary Data 3

Genes (215): ADCY10 AK6 ALG11 ANLN AP1G2 ARHGAP17 ARHGAP26 ASTE1 ATM ATP6V1C1 ATP6V1H AVL9 BARD1 BAZ1B BCL2L1 BTG3 CAPG CCDC88A CCNK CDK10 CDK12 CDK8 CFAP44 CHD1L CHD7 CHMP4A CIP2A CLCN6 CLDN6 CNOT9 COP1 CREB1 CSNK2B CTSK CYP27C1 DAP3 DDX11 DDX24 DDX3Y DDX42 DENND4B DENR DET1 DHRS7B DIS3L2 DMGDH DNA2 DSCC1 DTL DTYMK EGLN1 EME1 ESCO1 ESPL1 FANCA FANCE FANCF FANCG FANCI FANCL FANCM FASTKD5 FEN1 FNDC8 FOXA1 GAPVD1 GEN1 GIGYF2 GNL3 GSPT1 GSTM5 GTF2A2 HDAC3 HELLS HELZ HMMR HNRNPL IGFLR1 IGSF1 ING3 INTS13 IQGAP3 ITPA JMJD4 KIF14 KIF15 KIF4B KLHDC3 KPTN KRT80 KYNU LAPTM4A LCMT1 LIG1 LIN37 LIN9 MAPK8IP3 MCM3AP MCM4 MCM6 MCM9 MDC1 MEX3A MIB1 MMS22L MUS81 MYO3B NAA25 NAA50 NAGLU NAMPT NBPF10 NCBP1 NCOR2 NFXL1 NIPBL NMI NOM1 NR2C2 NRDE2 NRIP2 NUDCD2 OPTN PCIF1 PDIA4 PDS5B PEX10 PIK3C2B PLRG1 PNMA3 POLA1 POLB POLI POLR1A POLR2B PPM1G PPP2R5C PRAG1 PRIM2 PRPF3 PRPF31 PRPF8 PSMB1 PSPH PTPN13 QRICH1 RAB2A RAD18 RAD21 RAD51B RAD54L RBM11 RBM48 RBMXL1 RFC1 RFC3 RFC5 RFXAP RNASEH2A RNASEH2B RNF168 RNF4 ROCK1 RPL22L1 RPRD1B RPRD2 RWDD3 SAFB SAP18 SAXO6 SIVA1 SLC25A37 SLC71A1 SLX4 SMARCAL1 SMC3 SMC5 SMU1 SNAPC3 SNF8 SPINK5 SRL SRRT STUB1 SVOP SWSAP1 TAF5 TCF3 THAP11 THOC1 TNNC1 TONSL TOX4 TTC21A TUT7 UBE2K UBE2M UBE2N UNC45A USP8 VHLL VTI1B WAC WDHD1 WDR76 WRN XRCC1 ZMYM4 ZNF251 ZNF479 ZNF57 ZNF589 ZNF721 ZNF782 ZSWIM7
Column: 41467_2023_35880_MOESM4_ESM.xlsx-All_negative_selection-Supplementary_Data_2_Genes_identified_from_negative_selection
Caption: cells to PARP inhibition, we performed genome-wide CRISPR KO screens in the PCa LNCaP, C4-**2**  Supplementary Data 2

Genes (239): ABCC4 ABCD3 ABHD16A ACLY AGMO AGTRAP AIF1 AIG1 AIMP1 AMDHD2 ANAPC1 ANAPC10 ANKRA2 ANP32B APEX2 ARHGAP11A ARIH2 ARMC5 ARRDC3 ASB4 ATG12 ATMIN B3GALT2 BRCA1 BRD2 CALR3 CASQ1 CAV1 CCDC181 CCDC34 CCDC71L CCS CDCA2 CDK10 CDK12 CDT1 CHAMP1 CHD1L CIAO2B CPEB4 CRNKL1 CS CTDNEP1 CWC27 DCAF6 DCAF8 DCP1B DCTD DDX39B DKC1 DNAJC9 DUSP12 DZIP3 ECPAS EIF4B ESCO2 EXOSC9 F5 FANCB FANCD2 FANCE FANCF FANCG FANCI FANCL FANCM FBXO11 FBXW11 FIP1L1 FIS1 GABRA2 GATA2 GATAD2A GGPS1 GINS1 GPX8 GTF3C4 H1-4 HELLS HEXIM1 HEXIM2 HHLA2 HNRNPA2B1 HPGDS HTR3C HTR3D IDE IGBP1 IL1RAPL2 INTS1 ITPA KATNAL2 KYNU L3MBTL4 LARP7 LCA5 LIG1 LRRC71 LYRM1 MCM3 MCM4 MCM5 MCM6 MEMO1 MMS22L MNT MTBP MTF2 MUS81 MXD4 MYB NAA25 NAMPT NAPA NARS1 NBPF1 NCMAP NDUFAF4 NDUFS8 NONO NRF1 NSD1 NSMCE3 NSMCE4A NTNG1 NUBPL OR2A1 OR2Z1 OR4D2 OR7C1 OSBPL11 OVGP1 OXCT1 PAQR3 PARK7 PCGF3 PDCD6 PDE4DIP PEX12 PEX26 PHF2 PLXNA4 PNN POLB POLE4 POLH POLQ POLR1C POLR2J2 POMP PPCS PPM1G PPP4C PRIMPOL PRMT7 PRP4K PRPF18 PRPF38A PSMC3IP PURA RAB1A RAD1 RAD51B RAD54L RARS1 RBM22 RBM28 RFC1 RFC4 RFWD3 RFX7 RIBC1 RIF1 RMI1 RNASEH2A RNF146 RPL37A RPL7 SCGN SCN2A SENP5 SH3D19 SLC39A5 SLC60A2 SLF1 SLX4 SMARCAL1 SMC3 SMCO2 SNAPC1 SPATA31A5 SPDYE6 SPIDR SRP54 SRRM1 SRRT SRSF9 SSU72 STAG1 STAG2 STYXL1 SWI5 TCAF1 TDP1 TECRL THOC2 TMEM94 TONSL TRAPPC13 TRAPPC8 TRERF1 TSR3 UBA1 UBE2T UBQLN4 UBR2 USP34 USP37 VPS36 WAPL WDR26 WDR76 WSB2 XPO5 XRCC1 YAE1 YIPF4 YPEL5 ZBTB1 ZC3H7A ZFHX3 ZMYM4 ZNF133 ZNF300 ZNF343 ZNF528 ZNF599 ZNF629 ZRANB1
Column: 41467_2023_35880_MOESM4_ESM.xlsx-All_negative_selection-Unnamed_5
Caption: cells to PARP inhibition, we performed genome-wide CRISPR KO screens in the PCa LNCaP, C4-**2**  Supplementary Data 2

Genes (152): ADGRE2 AKAP1 AMBRA1 ANKRD35 ARMC9 ATP6V1B2 ATP8B2 AURKA BTAF1 BYSL C2CD5 CAPRIN1 CASTOR2 CDK4 CENPF CIC CNBP CNOT3 COL4A6 COP1 COPS2 COX15 CRLS1 CTNNB1 CUL2 DAXX DDX21 DDX5 DET1 DTX2 EIF2B3 ELAPOR1 ELF4 ENSA EPC2 EZH1 FAM193A FANCE FANCM FBL FBXL5 FCN2 FEM1B FKBP9 FTSJ3 GARIN3 GFM2 GOLGA2 GPRC5A GRN H3C15 HELLS HNRNPA2B1 HOXB13 HUS1 INCENP INTS1 INTS7 KLLN KRTAP5-3 LAMTOR2 LSM14A LYG2 LYSMD3 LZTR1 MCL1 MEF2C MNDA MOSPD3 MRPS15 MRPS25 MSH4 MTX1 MYH9 NCOR1 NDUFA2 NDUFAF4 NEMF NFKBIA NPEPPS NPIPA3 NUP210L OVCA2 OXSR1 PDE3B PHLDA2 POLE POLE3 POLG2 PPM1G PRDX2 PRPF3 PRUNE1 PSMB4 RABGEF1 RACGAP1 RAD51 RBBP8 RBMY1D REV3L RGS17 RHBDD2 RNASEH2B RNASEH2C RPL35A RTL9 RWDD3 SCAF8 SEC31A SETD5 SLC12A8 SLC25A11 SLC25A28 SLC2A1 SLC40A1 SLF1 SPRED2 SPTLC2 SRD5A3 SRRM1 SRSF7 STAG2 STAT5B STUB1 SUPT16H TBL1XR1 TIMELESS TNNT2 TRA2B TRIB1 TRMT5 TRMT6 TSC22D2 TSR2 TSR3 TTC24 UBE2A UBE2K UPK3BL1 UROD USP15 USP38 VPS33A WDR24 WDR70 WDR76 WNK1 ZDHHC2 ZFX ZNF343 ZNF461 ZNF687
Column: 41467_2023_35880_MOESM4_ESM.xlsx-All_negative_selection-Unnamed_10
Caption: cells to PARP inhibition, we performed genome-wide CRISPR KO screens in the PCa LNCaP, C4-**2**  Supplementary Data 2

Genes (211): ABHD11 ADGRL2 AGA AHCTF1 AHR AP4S1 ASGR1 ATF2 ATG9A ATP5F1B BLTP1 BRCA2 BRWD3 BSCL2 CBLL1 CCDC112 CCN1 CD69 CES1 CFAP184 CFAP44 CFAP45 CFH CFHR1 CIP2A CLDN1 CLOCK COP1 CS CSNK2B CTNNA1 CTNNB1 CYC1 DDX11 DET1 DNAJC17 DTX2 DYNC1H1 ECT2 EGLN3 EHMT1 EIF2B1 EIF5A2 ELMO3 EMC3 EME1 ERBIN ESCO2 FAM111A FAM120A FBXL3 FBXO22 FGD6 FKBP15 FOXE1 FZR1 GCHFR GMPPB GOLGA6D GOLGA8O GPR18 GTF2E2 GTF2I HECTD1 HELLS HEMGN INTS2 ITGA3 IWS1 LDHAL6B LEMD3 LEO1 LIG1 LILRA4 LMBRD2 MACF1 MAD2L1 MAFK MAP2K7 MBNL1 MCM4 MCOLN2 MED31 MEMO1 METTL6 MND1 MOBP MRPL44 MUS81 NADSYN1 NAMPT NCKAP1 NDUFA1 NDUFA10 NDUFAF1 NDUFB10 NDUFB11 NDUFB4 NDUFC2 NDUFV1 NFE2L2 NLRP12 NPEPPS NPRL2 NRF1 NUDT21 OAS2 OR2A2 OR51S1 OTUB1 PAK1IP1 PAM16 PARD6A PATJ PCYT2 PDCL2 PHF12 PLK2 PLPP1 POLDIP2 PROCA1 PRRC2C PSENEN PSIP1 PSMA2 PSMB3 PSMC3IP RAD21 RAD51AP1 RAD54L RBM43 RBM45 RCCD1 RETREG3 RFC1 RNF8 RNGTT RNPC3 ROCK1 RPA1 SBF2 SBNO1 SCFD1 SERPINI2 SETD5 SFR1 SGF29 SLC20A1 SLC22A24 SLC22A25 SLC25A21 SLC35F4 SLC7A11 SLF1 SMNDC1 SNX6 SPAG17 SPIN3 SPINT1 SRSF10 STYX SUCLG1 SUCLG2 SUPT20H SWSAP1 SYCP1 TADA2B TAF5L TAF6L TANGO6 TAX1BP1 TCEAL4 TDRD10 TIMMDC1 TMA16 TMCC1 TMEM126B TMEM165 TMEM95 TMPRSS15 TMX1 TOPBP1 TRAIP TRAPPC11 TRIP4 TTN UBE2H UBE2Q1 UBN2 UFD1 UNC119 UPF1 VPS4B VPS54 WARS1 WASHC5 WDR3 WDR76 XPO1 XRCC1 YPEL5 ZBTB41 ZNF333 ZNF385D ZNF462 ZNF490 ZNF561 ZNF593 ZNF639 ZNF879 ZSWIM7
Column: 41467_2023_35880_MOESM4_ESM.xlsx-All_negative_selection-Unnamed_15
Caption: cells to PARP inhibition, we performed genome-wide CRISPR KO screens in the PCa LNCaP, C4-**2**  Supplementary Data 2

Genes (32): ATM ATR BAP1 BARD1 BLM BRCA1 BRCA2 BRIP1 CDK12 CHEK1 CHEK2 FANCA FANCC FANCD2 FANCE FANCF FANCL MMS22L MRE11 PALB2 PARP1 PARP2 PPP2R2A PTEN RAD51B RAD51C RAD51D RAD54L RB1 TONSL TP53 WRN
Column: 41467_2023_35880_MOESM3_ESM.xlsx-Summary-Supplementary_Data_1_Genetic_alterations_of_DNA_damage_response_DDR_genes_in_prostate_cancer_cell_lines
Caption: to PARP inhibition, we performed genome-wide CRISPR KO screens in the PCa LNCaP, C4-2B, 22Rv**1**  Supplementary Data 1

Genes (28): ATM ATR BARD1 BLM BRCA1 BRCA2 BRIP1 CDK12 CHEK1 CHEK2 FANCA FANCC FANCD2 FANCE FANCF MMS22L MRE11 PARP1 PARP2 PTEN RAD51B RAD51C RAD51D RAD54L RB1 TONSL TP53 WRN
Column: 41467_2023_35880_MOESM3_ESM.xlsx-LNCaP_SNP-VEP_Gene_Name; 41467_2023_35880_MOESM3_ESM.xlsx-LNCaP_SNP-VEP_Ensembl_gene
Caption: to PARP inhibition, we performed genome-wide CRISPR KO screens in the PCa LNCaP, C4-2B, 22Rv**1**  Supplementary Data 1

Genes (17): ATM BARD1 BLM BRCA1 BRCA2 CDK12 CHEK2 FANCA FANCC FANCD2 FANCE FANCL MMS22L PARP2 RAD51B TP53 WRN
Column: 41467_2023_35880_MOESM3_ESM.xlsx-LNCaP_INDEL-VEP_Gene_Name; 41467_2023_35880_MOESM3_ESM.xlsx-LNCaP_INDEL-VEP_Ensembl_gene
Caption: to PARP inhibition, we performed genome-wide CRISPR KO screens in the PCa LNCaP, C4-2B, 22Rv**1**  Supplementary Data 1

Genes (30): ATM ATR BAP1 BARD1 BLM BRCA1 BRCA2 BRIP1 CDK12 CHEK1 CHEK2 FANCA FANCC FANCD2 FANCE FANCF FANCL MMS22L MRE11 PARP1 PARP2 PTEN RAD51B RAD51C RAD51D RAD54L RB1 TONSL TP53 WRN
Column: 41467_2023_35880_MOESM3_ESM.xlsx-C4-2B_SNP-VEP_Gene_Name; 41467_2023_35880_MOESM3_ESM.xlsx-C4-2B_SNP-VEP_Ensembl_gene
Caption: to PARP inhibition, we performed genome-wide CRISPR KO screens in the PCa LNCaP, C4-2B, 22Rv**1**  Supplementary Data 1

Genes (22): ATM BARD1 BLM BRCA1 BRCA2 CDK12 CHEK2 FANCA FANCC FANCD2 FANCE FANCL MMS22L MRE11 PALB2 PARP1 PPP2R2A PTEN RAD51B RB1 TP53 WRN
Column: 41467_2023_35880_MOESM3_ESM.xlsx-C4-2B_INDEL-VEP_Gene_Name; 41467_2023_35880_MOESM3_ESM.xlsx-C4-2B_INDEL-VEP_Ensembl_gene
Caption: to PARP inhibition, we performed genome-wide CRISPR KO screens in the PCa LNCaP, C4-2B, 22Rv**1**  Supplementary Data 1

Genes (25): ATM ATR BARD1 BRCA1 BRCA2 BRIP1 CHEK1 CHEK2 FANCA FANCD2 FANCE FANCF FANCL MMS22L MRE11 PALB2 PARP1 PTEN RAD51B RAD51D RAD54L RB1 TONSL TP53 WRN
Column: 41467_2023_35880_MOESM3_ESM.xlsx-22Rv1_SNP-VEP_Gene_Name; 41467_2023_35880_MOESM3_ESM.xlsx-22Rv1_SNP-VEP_Ensembl_gene
Caption: to PARP inhibition, we performed genome-wide CRISPR KO screens in the PCa LNCaP, C4-2B, 22Rv**1**  Supplementary Data 1

Genes (22): ATM ATR BARD1 BLM BRCA1 BRCA2 CHEK1 CHEK2 FANCA FANCD2 FANCE FANCL MMS22L MRE11 PARP2 PTEN RAD51B RAD51D RB1 TONSL TP53 WRN
Column: 41467_2023_35880_MOESM3_ESM.xlsx-22Rv1_INDEL-VEP_Gene_Name; 41467_2023_35880_MOESM3_ESM.xlsx-22Rv1_INDEL-VEP_Ensembl_gene
Caption: to PARP inhibition, we performed genome-wide CRISPR KO screens in the PCa LNCaP, C4-2B, 22Rv**1**  Supplementary Data 1

Genes (23): ATM ATR BARD1 BLM BRCA1 BRCA2 BRIP1 CHEK1 FANCA FANCC FANCD2 FANCL MMS22L MRE11 PALB2 PARP1 PARP2 PPP2R2A RAD51B RB1 TONSL TP53 WRN
Column: 41467_2023_35880_MOESM3_ESM.xlsx-DU145_SNP-VEP_Gene_Name; 41467_2023_35880_MOESM3_ESM.xlsx-DU145_SNP-VEP_Ensembl_gene
Caption: to PARP inhibition, we performed genome-wide CRISPR KO screens in the PCa LNCaP, C4-2B, 22Rv**1**  Supplementary Data 1

Genes (14): ATM BARD1 BLM BRCA1 FANCA FANCL MMS22L MRE11 PPP2R2A PTEN RAD51B RAD54L TP53 WRN
Column: 41467_2023_35880_MOESM3_ESM.xlsx-DU145_INDEL-VEP_Gene_Name; 41467_2023_35880_MOESM3_ESM.xlsx-DU145_INDEL-VEP_Ensembl_gene
Caption: to PARP inhibition, we performed genome-wide CRISPR KO screens in the PCa LNCaP, C4-2B, 22Rv**1**  Supplementary Data 1

Genes (23): ATM ATR BARD1 BLM BRCA2 BRIP1 CHEK1 CHEK2 FANCA FANCC FANCD2 FANCE FANCF MMS22L MRE11 PARP1 PARP2 RAD51B RAD51D RAD54L RB1 TONSL WRN
Column: 41467_2023_35880_MOESM3_ESM.xlsx-PC-3_SNP-VEP_Gene_Name; 41467_2023_35880_MOESM3_ESM.xlsx-PC-3_SNP-VEP_Ensembl_gene
Caption: to PARP inhibition, we performed genome-wide CRISPR KO screens in the PCa LNCaP, C4-2B, 22Rv**1**  Supplementary Data 1

Genes (6): ATM BARD1 MMS22L RAD51B TP53 WRN
Column: 41467_2023_35880_MOESM3_ESM.xlsx-PC-3_INDEL-VEP_Gene_Name; 41467_2023_35880_MOESM3_ESM.xlsx-PC-3_INDEL-VEP_Ensembl_gene
Caption: to PARP inhibition, we performed genome-wide CRISPR KO screens in the PCa LNCaP, C4-2B, 22Rv**1**  Supplementary Data 1

Genes (26): ATM ATR BARD1 BLM BRCA1 BRCA2 BRIP1 CHEK1 CHEK2 FANCA FANCB FANCC FANCD2 FANCE FANCL MMS22L MRE11 PARP1 PARP2 PTEN RAD51B RAD51D RB1 TONSL TP53 WRN
Column: 41467_2023_35880_MOESM3_ESM.xlsx-MDAPCa2B_SNP-VEP_Gene_Name; 41467_2023_35880_MOESM3_ESM.xlsx-MDAPCa2B_SNP-VEP_Ensembl_gene
Caption: to PARP inhibition, we performed genome-wide CRISPR KO screens in the PCa LNCaP, C4-2B, 22Rv**1**  Supplementary Data 1

Genes (15): AGT CAT CGA DOCK11 FBN2 FLVCR2 GAA GCG GGCT GGT1 GUCY2C ITGA2B MPG SERPINA1 TGM2
Column: 41467_2023_35880_MOESM3_ESM.xlsx-MDAPCa2B_SNP-dbNSFP_refcodon
Caption: to PARP inhibition, we performed genome-wide CRISPR KO screens in the PCa LNCaP, C4-2B, 22Rv**1**  Supplementary Data 1

Genes (21): ATM ATR BARD1 BLM BRCA1 BRCA2 CDK12 CHEK2 FANCA FANCD2 FANCE FANCL MMS22L MRE11 PALB2 PARP2 PTEN RAD51B RB1 TP53 WRN
Column: 41467_2023_35880_MOESM3_ESM.xlsx-MDAPCa2B_INDEL-VEP_Gene_Name; 41467_2023_35880_MOESM3_ESM.xlsx-MDAPCa2B_INDEL-VEP_Ensembl_gene
Caption: to PARP inhibition, we performed genome-wide CRISPR KO screens in the PCa LNCaP, C4-2B, 22Rv**1**  Supplementary Data 1

Genes (278): ACO2 ACTL6A ACVR1 ADGRL4 ADPRM ADPRS AGAP6 AHCTF1 ALG14 ALG1L2 ANGEL2 AP1G1 ARIH1 ATIC ATP2B1 ATP6AP1 ATP6AP2 ATXN2 AVEN BABAM1 BCOR BEX2 BMPR1A BPTF BUB1 CAD CARNS1 CCDC47 CCDC6 CCDC87 CCDC90B CD82 CD86 CENPB CENPH CEP126 CHEK2 CHGA CHKA CIAO2B CLNS1A CLTC CNNM1 CNOT11 CNOT4 COA7 CPSF4 CPSF6 CTDSPL2 CTPS1 CTSF DCK DDI2 DDX19A DDX21 DDX28 DGUOK DHFR DHX35 DLG4 DNAI3 DPAGT1 DRG2 DYNLL2 E2F7 EBNA1BP2 EIF1 EIF2S1 EIF3CL ELF2 ELOA ELOC EMC1 EMC3 ENAH ENKUR EPS8L2 FBLN2 FBXO11 FBXO42 FDX1 FRAT1 FTSJ3 FUBP3 G6PD GAR1 GCSH GFM2 GGPS1 GHITM GLRX3 GPAA1 GPR179 GPR83 GRHL1 GTPBP3 GTPBP6 H2AZ1 HCAR2 HMBS HMGN5 HNRNPD HNRNPH1 HPCAL4 HSPA5 IK IL12RB1 IMPDH2 IPO5 ITGB5 KAT6A KAT7 KAT8 KLHDC10 KLHL15 KMT2A LCORL LEAP2 LIPT2 LMO2 LMO4 LRRC41 MACROH2A1 MANSC4 MAP2K4 MAP7D1 MAPK3 MCAM MED12 MED16 MED23 MED24 MED30 METTL15 MGAT1 MIER2 MMP17 MOGAT2 MPDU1 MRM3 MRPL14 MRPL2 MRPS10 MRPS18C MSANTD4 MSL2 MT1H MTCH2 MTF2 MTHFD1 MTUS2 MYCN NAA15 NAA60 NBEAL2 NCOA2 NDUFV1 NEO1 NOC3L NOL10 NOSIP NUP160 NUP43 NUP54 NUP85 ONECUT2 OR2B2 OR5J2 OR6V1 PAPSS1 PARG PARN PARP1 PARP2 PCGF2 PDCD11 PDE12 PDZD8 PES1 PET117 PGR PHF20 PHF6 PHIP PISD PITRM1 PLA2G4B PLCB3 PLK1 PLPP1 POP7 PPAT PPFIA1 PPP2R2A PRDM14 PSMD14 PSMD2 PYGM RAB6A RABIF RALGAPB RAN RBMXL2 RBPJ RGPD6 RGS5 RIC1 RMND1 RNF11 RNF122 RPP25L RSL24D1 RTF1 SARAF SCN7A SDHB SEC23IP SEC62 SECISBP2 SHROOM2 SLC25A19 SLC38A2 SLC43A1 SLC4A10 SLC7A1 SMARCD1 SNAI3 SNAP23 SOD2 SOX4 SPATA31D3 SREBF1 STX12 SUCLA2 TERT TFB1M TM7SF2 TMEM208 TMEM41B TMPRSS3 TNIP2 TOP2B TOR3A TP53 TP53BP1 TPSD1 TRA2B TRMT6 TRPT1 TSHZ3 TYMS U2AF1 UGDH UMPS USP10 USP14 USP16 USP28 USP48 UXS1 VPS50 VPS51 WDR5 XCL1 YARS2 YTHDF2 YWHAE YY1 ZFC3H1 ZFHX3 ZFP36L1 ZNF14 ZNF384 ZNF454 ZNF671 ZNF689 ZNF706 ZNF835
Column: 41467_2023_35880_MOESM6_ESM.xlsx-All_positive_selection-Supplementary_Data_4_Genes_identified_from_positive_selection
Caption: We identified 280, 3**4**  Supplementary Data 4

Genes (346): ABAT ABCF2 ACO2 ACTR1A ACTR1B ACVR1 ADPRS AFG3L2 AHCYL1 AKAP8 ANGEL2 ANGPTL4 ANKRD11 ANKRD52 APEX1 ARHGAP28 ARID2 ARIH1 ARL10 ARMC7 ASXL1 ATIC ATL2 ATP5PO ATP6V1C1 ATPAF2 B3GALT6 BAP1 BCL9L BIRC6 BLTP1 BPTF BRIP1 BTNL9 C2CD3 CAD CAMTA1 CAND1 CARM1 CASZ1 CBX5 CCAR1 CCDC51 CCDC6 CCNE1 CCNE2 CCNI CCNT1 CDK13 CDK2AP2 CDKL1 CDKN1B CENPE CENPF CENPI CENPT CEP295 CFAP52 CHD8 CHEK2 CLIP1 CLPP CNBP CNOT11 COA7 COG3 CPSF4 CPT1A CREBZF CRLS1 CSE1L CSK CSNK2B CTC1 CTNNBL1 CTPS1 CWF19L2 DCP1A DDX41 DDX59 DENND2D DHRS4 DLGAP5 DLST DNAJC7 DPF2 DRG2 DROSHA DYRK1A E2F3 E2F7 EEF1A1 EHHADH EI24 EIF2AK3 EIF3H EIF4A1 EIF4G1 EMC2 EP400 EPC1 EPS15 ETNK1 EYA3 FASTKD2 FBXO22 FBXO42 FDPS FETUB FLVCR1 FMNL1 FOXA1 FUBP3 G3BP1 GANAB GAPVD1 GART GCLC GCLM GDPD5 GFM2 GFPT1 GGNBP2 GNL3 GPBP1 GPS2 GTF2A1 GTPBP6 GTSE1 HADHB HASPIN HAUS3 HAUS4 HDAC3 HERC1 HES1 HIC2 HNRNPF HNRNPUL2 HTRA2 HYDIN IFT122 ILF3 INCENP ING5 INPPL1 INTS4 IREB2 KAT7 KDM2A KIF18A KLHL3 KMT2E L2HGDH LARP1 LARP4B LDB1 MACROH2A1 MAD2L1BP MAPKAPK5 MAPKBP1 MBTD1 MBTPS2 MDM4 MED14 MIEF1 MIGA2 MMD MOGS MORF4L2 MPHOSPH10 MRPL15 MRPL19 MRPL39 MRTO4 MSL1 MSL2 MSMO1 MTPAP MTR MYBL2 MYC NBEAL2 NCLN NDC1 NDE1 NDRG3 NFYB NHEJ1 NKX3-1 NOP58 NR2F2 NSD3 NUDT19 NUMB NUP107 NUP133 NUP153 NUP155 NUP214 NXT1 OIP5 OR13A1 OR13C3 OR51A7 OR51M1 OR8K1 OSBPL3 PABPC1 PARG PARP1 PARP2 PATJ PBRM1 PDCD11 PDXK PEDS1 PFAS PFKM PGK1 PGP PHF23 PHIP PHLDB1 PIK3R4 PNPLA4 POFUT1 PPAT PPFIA1 PPME1 PPP2R2A PRDM15 PRKACG PRKAG1 PRKDC PRR12 PSMD10 PTDSS1 PTP4A1 QRICH1 RAB10 RALGAPB RANBP2 RB1 RBBP8NL RBM17 RHAG RNF216 RNPC3 RPAP3 RPL11 RPS6KB1 RPTOR RRM2 RTF2 RUMY3 RUMY4 SBNO2 SCAF1 SCD SCYL1 SEC23IP SERPINA12 SETD2 SF3A1 SIRAL1 SIRAL2 SIRT1 SKA1 SKA2 SLC33A1 SLC38A2 SLC7A1 SLTM SLX9 SMARCA4 SMARCB1 SMARCC1 SMNDC1 SOD2 SOX4 SPC25 SPOP SREBF1 SRSF8 SSBP3 SUDS3 SUPT6H TASP1 TBL1X TDG TFDP1 THAP11 THAP7 TIMM13 TKFC TMEM208 TMOD2 TMOD3 TMPRSS4 TNRC6A TNRC6B TOB1 TP53 TPX2 TRAPPC11 TRIM8 TRIP13 TRMT6 TYMS U2AF2 U2SURP UBA6 UBE2G2 UBE2S UBE4A UBR5 UPF1 USF2 USF3 USP16 USP3 USP33 USP48 USP9X VBP1 VPS13D VPS26C VSTM4 WRAP53 XPO7 XRCC4 YBX1 YWHAB YY1 ZC3H10 ZC3H15 ZCCHC17 ZCCHC8 ZMIZ1 ZMYND12 ZMYND8 ZNF143 ZNF280C ZNF706 ZSCAN16
Column: 41467_2023_35880_MOESM6_ESM.xlsx-All_positive_selection-Unnamed_5
Caption: We identified 280, 3**4**  Supplementary Data 4

Genes (221): ADAMTS20 ADGRF1 ADPRS AFF4 AIFM2 AIG1 AKR1C3 AQP3 ASB4 ASCL2 ATMIN ATP7A B3GLCT BLTP1 BMP5 BRAF BRD7 C1QBP CACNA2D1 CACNB2 CAMKMT CASZ1 CAV1 CCDC160 CCDC175 CCDC47 CCDC6 CDKN1A CDKN2A CDV3 CEP135 CEP162 CFAP251 CHEK2 CHST9 CNR1 COL17A1 COMMD1 CRKL CTAGE6 CUL4B CYB561A3 DAPL1 DDI2 DNAJC15 DNAJC18 DOK6 DPM1 DTNBP1 EEF1AKMT2 EGFR EHF EIF3A EMC3 EMC4 EMC6 EMC7 EMG1 EP300 EPRS1 FBXO42 FCGR3A FGD6 FGF10 FGFR1OP2 GAB1 GABARAP GHRHR GLYATL3 GMEB1 GNAT1 GOLIM4 GPATCH1 GPR132 GPR45 H4C12 HAUS3 HBEGF HBS1L HLA-DRA HMGA2 HNRNPDL HSP90B1 HTATSF1 IFIT1B IFRD1 IFT20 IL18 INTS10 KCNH8 KCTD5 KDF1 KEAP1 KIF14 KLHL15 KLRF1 LEPR LONP1 MAD1L1 MAFA MAP3K2 MAPK1 MED13 MED13L MED16 MED17 MED6 MEGF6 MEN1 METTL5 MLLT6 MMGT1 MPG MSX2 MUC7 NAP1L3 NCOA2 NFAT5 NLE1 NR1H2 NR4A1 NUP88 OR52I1 OR5D14 OR5P3 OR6K6 OR8H1 OXCT1 P2RX6 PARP1 PCDHAC2 PCSK5 PFDN4 PFN4 PHTF2 PIGA PIGM PIGP PINK1 PKMYT1 PLOD2 PLXND1 PNMA3 PPIE PPP1R15B PRKAA1 PRKACA PSMA3 RAF1 RB1 RBBP6 RBM27 RBM47 RERG RND1 ROPN1L RUNX1T1 S100G SC5D SCAPER SCLT1 SCML2 SCN10A SCN7A SCO1 SELENOT SH3PXD2B SHTN1 SIRAL1 SLX4IP SMN2 SNAP23 SNX12 SOS1 SPACA5 SPATA7 SPRTN SQOR SS18 SSNA1 STOX1 SUGP1 TADA3 TASP1 TCP10L TECR TENT5A TEX10 TMC1 TMEM132A TMEM164 TMEM243 TMEM254 TNN TP53 TP53BP1 TRMT10C TRMT11 TTLL11 TUBGCP5 UBE3C UBXN4 USP28 USP3 WDR20 WDR5 XPO6 YLPM1 YTHDF3 ZC3H18 ZCRB1 ZNF117 ZNF155 ZNF260 ZNF347 ZNF423 ZNF507 ZNF592 ZNF705A ZNF706 ZNF790
Column: 41467_2023_35880_MOESM6_ESM.xlsx-All_positive_selection-Unnamed_10
Caption: We identified 280, 3**4**  Supplementary Data 4

Genes (280): ABHD16A ACO2 ACTL6A ACTR1A ACTR5 ACTR8 ACVR1 ADAM21 ADRM1 AIFM2 AMBRA1 ANAPC1 ANKRD36 ANKRD49 ANLN AQR ARID1B ARMC5 ARRDC3 ATIC ATP13A4 ATP6V0C BBOF1 BET1L BMPR1A BOLA2 BOP1 BPIFC BRD1 BTAF1 BTN3A3 CAND1 CARM1 CBR4 CCDC34 CDC5L CDK15 CDK2 CDK5 CDKL4 CDKN2AIP CEP350 CEP43 CERS1 CERS2 CFAP57 CFAP65 CHD8 CHPF CNKSR3 CNOT7 COPB2 COQ3 CPOX CPSF4 CRTC2 CRTC3 CSN2 CSNK1A1 CUL4A DAP3 DARS2 DCPS DDX5 DDX55 DEFB132 DHX29 DHX35 DNAJC11 DNAJC13 DNM2 DPAGT1 DYDC1 ECHS1 EFEMP1 EIF6 ELAVL1 EPAS1 ESPL1 FAF2 FAM151B FAR1 FECH FKBPL FLCN FPGS FRMPD2 FXN GART GCN1 GET3 GFPT1 GGN GNL2 GOSR1 GRIN1 GTPBP4 HAUS6 HBS1L HCK HEATR3 HMBS HTR1A ING3 INO80 INO80B INO80C IPMK ITGAV JUNB KCNG3 KCNN1 KCTD5 KDM3B KIRREL1 KMT2E KNTC1 KRT32 KYNU LAMTOR2 LARP1 LARP4B LARS2 LATS2 LIPT2 MAP2 MAP4K1 MARS2 MATR3 MAU2 MCC MECR METTL3 MFN2 MGAT1 MIP MLPH MRPL15 MRPL47 MRPS5 MRTO4 MTG2 MYBBP1A MYC NAA50 NCKAP5L NELFCD NFKB1 NFKBIZ NHLRC2 NIPBL NKIRAS1 NMD3 NOP2 NOP53 NOP56 NOP58 NSMCE2 NUP43 NUP85 OPN3 OR5L1 OR6S1 OSBPL8 OXCT1 PABIR3 PAK5 PARD3 PARG PARS2 PDCD10 PDCD11 PDCD6IP PDE7A PEX1 PEX10 PEX12 PEX13 PEX14 PEX3 PGP PGS1 PMM2 POGK POLR1C POLR3A PPA1 PPA2 PPM1G PPP1R12A PPRC1 PRIMPOL PRKDC PROX1 PSMD1 PSTK PSTPIP2 PTBP1 PTDSS1 PTEN PYM1 RASA1 RBM10 RBM5 RBM6 RD3L REL RNF7 RNMT RPL7 RPS19 RPTOR RRAGA RRM2 RRS1 RTTN RUMY3 RWDD3 SAMHD1 SAR1A SETDB1 SLC16A1 SLC4A7 SLC7A5 SMAD4 SMARCA5 SMC1B SMCHD1 SMUG1 SPINK4 SPIRE1 SRC SRRM2 TANK TAOK1 TARS1 TECTB TENT4B TFAM TFB1M TFRC TIMM23B TM9SF3 TMED2 TMEM106B TMEM200C TNKS2 TOMM70 TOP1 TPX2 TRIM34 TRIM43 TRIP12 TRMT11 TSPAN12 UBE2S UCHL5 UFSP2 UGT2A2 UQCC1 UROS USP1 USP34 VARS1 WDFY4 WFDC13 YARS2 YLPM1 YTHDF2 ZBTB14 ZBTB16 ZEB1 ZMIZ2 ZNF217 ZNF33B ZNF599 ZNF622 ZNF709 ZNF74 ZP2
Column: 41467_2023_35880_MOESM6_ESM.xlsx-All_positive_selection-Unnamed_15
Caption: We identified 280, 3**4**  Supplementary Data 4

Genes (610): AAK1 ABAT ABCA2 ABCA7 ABCC1 ABCC4 ABCC5 ABTB2 ACADVL ACKR3 ACP3 ACSL1 ACTA2 ADA2 ADAMTS1 ADAMTS13 ADAMTS7 ADRA2A AEN AGRN AHNAK AHNAK2 AIDA ALDH1A3 ALDH2 ALDOC ALOX15 AMACR ANGPT2 ANK3 ANXA4 APLP1 APLP2 APMAP APOD ARAP1 ARG2 ARID5B ARLN ARRDC1 ARRDC2 ARSA ARVCF ASTN2 ATP11A ATP1B1 ATP2C1 B2M BAMBI BAX BBC3 BCAM BLNK BNIP3 BNIP3L BOK BRI3 BSG BTG1 BTG2 BTG3 CAMK2B CAMK2N1 CAMKK2 CAPN1 CARNS1 CASZ1 CBFA2T2 CCDC159 CCDC78 CCDC9B CCNG1 CCNG2 CCNL2 CD63 CDC42BPB CDC42BPG CDH26 CDIP1 CDKN1A CDT1 CEL CEP170B CEP250 CERS4 CES2 CIRBP CKB CLCN7 CLDN12 CLDN4 CLSTN1 CLSTN3 CMIP COL18A1 COL4A5 COL6A1 COL6A2 COQ8A COX7C CPE CPNE7 CRAT CRIP2 CSNK1D CTSD CTSH CTTN CYFIP2 DBT DDB2 DDR1 DHRS3 DHRS7 DIO1 DLG4 DNMT3A DPP7 DPYSL4 DRAM1 DSP DUSP1 DUSP4 DUSP8 DYNC2H1 DYRK1B ECH1 ECI1 EEF1A1 EEF1A2 EEF1G EEF2 EEPD1 EHBP1L1 EIF3F EIF3L EIF4A2 ELF3 EML2 ENC1 ENO2 ENTPD6 EPHA5 EPPK1 EPS8L2 ERBB2 ESPN ETFA ETV1 EXOC7 F11R FAM110A FAM111A FAM13A FAM174B FAM43A FAM50A FAM89B FAS FAT1 FAXDC2 FBXO22 FCGBP FDXR FGFRL1 FKBP10 FLCN FLNA FLNB FN1 FOXO3 FRMPD2 FTL FXYD3 GAA GABARAP GABARAPL1 GADD45A GADD45G GALNT10 GALNT2 GASK1B GDF15 GGT1 GJD3 GLS2 GLUL GLYATL1 GNAS GOLGA8A GPNMB GPR137B GPR158 GPSM1 GPX1 GRAMD1A GRN GSN GSTM3 H2BC21 HDAC10 HELZ2 HES4 HIPK2 HLA-B HLA-C HLA-DMA HLA-DQB1 HOGA1 HPN HSPA4L HSPG2 IDUA IER5 IGBP1 IGFBP2 INF2 INKA2 INPPL1 IP6K2 IRF2BP2 IRF2BPL IRF6 ISYNA1 ITM2B IVD JAG1 JAG2 JUN JUNB JUND JUP KANK3 KCNN2 KDM4A KDM4B KDM5B KDM6B KIAA0513 KIAA1217 KIF13B KIF5C KIFC2 KITLG KLF13 KLHL24 KLK2 KLK3 LAMA5 LAMB2 LAMC1 LCP1 LDB1 LDHD LENG8 LGALS8 LGMN LIF LIMK2 LMNA LPAR3 LPP LRBA LRIG1 LRP1 LRP10 LRRC56 LTBP3 LTBP4 MAF MAN2A2 MAN2B1 MANEA MAP3K10 MAPK12 MAPK8IP2 MAST3 MAST4 MCCC1 MDM2 MEF2D MESP1 METRN MEX3D MICAL1 MIF MIMS2 MIPEP MKNK2 MME MMP24 MOAP1 MOV10 MROH1 MTA1 MTHFR MTSS2 MXD4 MXRA8 MYC MYH14 MYH9 MYO15B NACC2 NADSYN1 NAGLU NCAM2 NCKAP5L NCOR2 NDRG1 NEBL NECAB3 NECTIN4 NENF NETO1 NEURL1B NFE2L1 NFRKB NINJ1 NIPAL3 NIPSNAP3A NISCH NKX3-1 NOP53 NOS3 NOTCH1 NOTCH3 NOXA1 NPDC1 NPTXR NRBP2 NRP1 NSMF NTPCR NWD1 NXN OBSCN OGDHL OPLAH OR51E1 OR51E2 ORAI2 ORAI3 OTULINL P4HTM PABPC1 PALM PARD6G PCED1A PCSK1N PDCD4 PEG3 PFKL PFKP PGGHG PGPEP1 PHLDA3 PHPT1 PIDD1 PIEZO1 PIK3IP1 PIK3R2 PIK3R3 PITPNM1 PKIB PLA2G4D PLA2G4F PLEKHA6 PLEKHB1 PLEKHH1 PLK2 PLPP2 PLPPR2 PLXNA3 PLXNB1 PLXNB2 PLXNB3 PMEPA1 PNRC1 POLD4 POLH POU2AF3 PPL PPM1D PPP1R14C PPP1R35 PPP2R2A PRKCD PROCR PROM2 PRR7 PRRC2B PRSS8 PSAP PTCH1 PTMS PTPRF PTPRU PXDN PYGL RAB29 RALGAPA2 RALGDS RAMP1 RDH11 REPS2 RETSAT RFX5 RHBDF1 RHOB RHOC RHPN1 RINL RIPK4 RIPOR2 RNF19B RNF213 RPL10 RPL10A RPL11 RPL12 RPL13 RPL13A RPL18 RPL18A RPL23 RPL26 RPL27 RPL27A RPL28 RPL29 RPL3 RPL31 RPL32 RPL34 RPL37 RPL37A RPL38 RPL4 RPL7A RPL8 RPLP0 RPLP1 RPLP2 RPS11 RPS12 RPS16 RPS18 RPS19 RPS20 RPS21 RPS23 RPS24 RPS25 RPS27 RPS27L RPS28 RPS29 RPS3 RPS4X RPS5 RPS6 RPS8 RPS9 RRM2B RTL5 RTL8C RXRA S100A11 S1PR3 SAT1 SBK1 SCD5 SCRIB SDC1 SDC3 SECTM1 SELENBP1 SEMA3C SEMA3F SERINC2 SERINC5 SERPINB5 SESN1 SESN3 SEZ6L2 SGSM2 SH3GLB2 SHANK3 SHC1 SHC2 SHROOM1 SIAE SIDT2 SIPA1L2 SLC12A7 SLC22A23 SLC25A29 SLC25A37 SLC2A12 SLC30A4 SLC39A10 SLC41A3 SLC43A2 SLC44A4 SLC45A3 SLC4A4 SLC75A1 SLFN5 SNX1 SOX4 SPATA18 SPATA20 SPIN3 SPSB3 SPTBN2 SQSTM1 SRCIN1 SRGAP3 SSTR5 ST14 STAP2 STAT3 STEAP2 STX3 STX6 SULF2 SUSD6 SYT4 SYT7 SYTL1 SYTL2 TAF10 TAP1 TBX3 TCEA3 TENM1 THBS1 TIGAR TIMP2 TM7SF2 TM7SF3 TMBIM1 TMC4 TMEFF2 TMEM132A TMEM205 TMEM259 TMEM45B TMEM59L TMEM63B TMPRSS2 TMSB4X TNFRSF10B TNFRSF10D TNFRSF19 TNFSF15 TNPO2 TOB2 TOLLIP TOM1L2 TP53I11 TP53I3 TP53INP1 TPRN TRAF4 TRIM68 TRIP10 TRPM8 TRPV6 TSC22D1 TSPO TSPYL1 TSPYL2 TTYH3 TUBA1A TUBB3 TULP4 TXNIP UBA52 UBE2H ULK1 UQCR11 USP43 USP9Y UTRN VAT1 VIM VPS13C VSTM2L WDR26 WDR6 WNT7B XPC YBX3 YPEL2 ZBED6 ZKSCAN1 ZMAT3 ZMIZ1 ZMIZ2 ZNF217 ZNF219 ZNF385A ZNF462 ZNF581 ZNF703 ZNFX1 ZSWIM8 ZYX
Column: 41467_2023_35880_MOESM8_ESM.xlsx-RNA-seq_upregulated_genes-Supplementary_Data_6_Olaparib_upregulated_genes_RNA-seq_results
Caption: treatment, in which the p53 pathway is significantly enriched (Fig. 5b, c; Supplementary Data **6**)  Supplementary Data 6

Genes (451): ABAT ABCA2 ABCC4 ABHD2 ABTB2 ACACA ACAT1 ACKR3 ACOX1 ACSL1 ACSM3 ACSS1 ACTG1 ADAM15 ADAMTS1 ADAMTS7 AEN AFF4 AGRN AHCY AHDC1 AK3 AKAP12 ALDH1A3 ALDOC ALOX15 AMACR ANKRA2 AP2B1 APLP1 APLP2 APMAP APOD APP ARAP1 ARHGAP28 ARLN ARSA ATP11A ATP1A1 ATP1B1 ATP6V1A ATRN ATRX B2M BACE2 BAIAP2L1 BAX BBC3 BBS2 BCAM BCL6 BDP1 BLNK BMPR2 BNIP3L BTG1 BTG2 BTG3 CACNA1H CALD1 CAMKK2 CAMLG CAP2 CARNS1 CBX5 CCDC152 CCND1 CCNG1 CCNG2 CD164 CD59 CD63 CDIP1 CDKN1A CEL CEP250 CERS4 CHMP1B CHST2 CLSTN1 CMBL CMIP COL12A1 COL4A5 COL6A1 COL6A2 COQ8A CPEB4 CREG1 CRIP2 CRISP3 CROT CRYL1 CTSF CTTN CYFIP1 CYFIP2 DBT DDB2 DDX6 DGAT2 DHRS3 DHRS7 DHX40 DIAPH2 DIP2C DPP7 DSP DUSP4 DYNC2H1 DYRK1B EEF1A2 EEF2 EFNA1 EGFR EIF2AK4 EIF3F EIF3L EIF4A2 EIF4B ELF3 ELOVL5 EML2 ENDOD1 EPM2AIP1 EPPK1 EPS8L2 ESPN F11R FAM13C FAT1 FAXDC2 FBLN2 FBXO2 FDXR FKBP10 FLNA FLNB FN1 FNIP1 FOSL2 FOXO3 FRMPD2 FTL FXYD3 GAA GADD45A GADD45G GALNT2 GASK1B GBA1 GDF15 GGT1 GLI4 GLS2 GLUL GM2A GNS GPR158 GRAMD1A GRN GSN GSTM3 H2BC21 HACD3 HBP1 HELZ2 HES6 HIBADH HLA-B HLTF HMGCS2 HMOX1 HOGA1 HPN HSDL2 HSPA4L HSPG2 IER5 IL6R INPP4B ISYNA1 ITGAV IVD JUNB KANK3 KCNAB2 KCNN2 KDM5B KDM6B KIAA0232 KIF1A KITLG KLF13 KLHL12 KLHL24 LACC1 LAMA5 LAMB2 LAMC1 LAMC3 LAMP2 LAPTM4B LARGE2 LCP1 LDHD LETMD1 LGALS3BP LIF LIMK2 LMNA LPP LRBA LRIG1 LRP1 LRP10 LRPPRC LTBP2 LTBP4 MAF MAN2B1 MAOA MAPT MAST3 MCCC1 MDK MDM2 MESP1 METTL8 MICAL1 MICAL2 MIMS2 MIPEP MKNK2 MLEC MME MMP24 MT2A MXD4 MYC MYH14 MYH9 MYO6 NADSYN1 NAPRT NATD1 NBR1 NCOA4 NDRG1 NEBL NEURL1B NHSL3 NINJ1 NKX3-1 NOP53 NOTCH1 NOTCH3 NPC2 NPEPPS NPPC NR1D2 NTPCR OBSCN OGDH OGDHL OLFM2 OPLAH ORAI3 OTULINL P4HA1 PABPC1 PBXIP1 PCMTD1 PCSK1N PDCD4 PDK1 PDZD4 PDZK1IP1 PFKL PGPEP1 PHLDA3 PHYH PIEZO1 PIK3R2 PIK3R3 PITPNM1 PLA2G4D PLEC PLEKHA6 PLEKHB1 PLEKHH1 PLIN4 PLK2 PLK3 PLPPR2 PLXNB2 PMEPA1 POLH PPM1D PRKCD PRKDC PRKX PROCR PROM2 PRSS8 PSAP PSD3 PTGR2 PTGS1 PTP4A1 PTPRF PTPRM PTPRS PTPRU PUM1 PXDN PYGL QSOX1 RAB26 RAB3B RAB6B RALGDS RB1CC1 RBL2 RDH11 REEP6 REPS2 RETSAT REV3L RFX5 RHPN1 RHPN2 RIT1 RNF157 RNF213 RORC RPL10A RPL12 RPL13A RPL3 RPL4 RPS19 RPS27L RPS28 RPS8 RRM2B S1PR3 SACS SAMD8 SAT1 SCAMP1 SCD5 SDC1 SDC3 SDHA SECISBP2L SELENOP SEMA3C SEMA3F SERINC5 SESN1 SESN2 SESN3 SEZ6L2 SFTPA2 SFXN3 SIAE SIDT2 SIPA1L2 SIX1 SLC12A7 SLC2A12 SLC30A1 SLC30A4 SLC39A10 SLC4A4 SLFN5 SMAD5 SMS SOX4 SOX8 SPATA18 SPECC1L SPG7 SPHK1 SRSF8 SSTR5 ST13 ST3GAL1 ST6GAL1 STAP2 STEAP2 STEAP3 STOM SUSD6 SYT4 SYT7 SYTL2 TAP1 TBC1D8 TCEA3 TENM1 TFDP2 TGM2 THBS1 TIMP2 TM7SF2 TM7SF3 TMC4 TMED4 TMEFF2 TMPRSS2 TNFRSF10B TNFRSF10D TNFRSF19 TNFSF15 TOB1 TOM1L2 TP53I11 TP53I3 TP53INP1 TPP1 TRIP10 TRPM7 TSC22D1 TSC22D3 TSKU TSPYL1 TSPYL4 TTC3 TXNDC16 TXNIP UBE2H VIM VPS13B VPS13C VSIG10L XPC XRN1 YPEL2 ZBTB24 ZBTB45 ZFP36L1 ZKSCAN1 ZMAT3 ZMIZ1 ZNF217 ZNF33B ZNF532 ZNFX1
Column: 41467_2023_35880_MOESM8_ESM.xlsx-RNA-seq_upregulated_genes-Unnamed_5
Caption: treatment, in which the p53 pathway is significantly enriched (Fig. 5b, c; Supplementary Data **6**)  Supplementary Data 6

Paper: PMC9845315
